Source: Rummagene, which extracts columns of genes from supplementary tables. Genes are given as human symbols even where the study used another organism, and not in the table's order.

Genes (8): ATP5PF, F10, F2, F3, F5, F7, F8, F9
Column: 12911_2024_Article_2651.nxml-Table_10-Weights_Alternatives

Paper: PMC11368004
